Paper: PMC10557710
Gene lists read by software from the paper's tables and supplementary files (Rummagene). Names were converted to human gene symbols, whatever the organism studied; row order is not kept.

Column: media-2.xlsx-Cell_cycle_probes_S3-Cell_cycle; media-2.xlsx-Cell_cycle_probes_S3-Left_common_priming_region
Caption: the 50 nmole oPools format or individually as single probes ordered as DNA oligos (**Supplementary table S1**)
Genes (95): ANLN, ANP32E, ATAD2, AURKA, AURKB, BIRC5, BLM, BRIP1, BUB1, CASP8AP2, CBX5, CCNB2, CCNE2, CDC20, CDC25C, CDC45, CDC6, CDCA2, CDCA3, CDCA7, CDCA8, CDK1, CENPA, CENPE, CENPF, CENPU, CHAF1B, CKAP2, CKAP2L, CKAP5, CKS1B, CKS2, CLSPN, CTCF, DLGAP5, DSCC1, DTL, E2F8, ECT2, EXO1, FEN1, G2E3, GAS2L3, GINS2, GMNN, GTSE1, HELLS, HJURP, HMGB2, HMMR, KIF11, KIF20B, KIF23, KIF2C, LBR, MCM2, MCM4, MCM5, MCM6, MKI67, MSH2, NASP, NCAPD2, NDC80, NEK2, NUF2, NUSAP1, PCNA, PIMREG, POLA1, POLD3, PRIM1, PSRC1, RAD51, RAD51AP1, RANGAP1, RFC2, RPA2, RRM1, RRM2, SLBP, SMC4, TACC3, TIPIN, TMPO, TOP2A, TPX2, TTK, TUBB4B, TYMS, UBR7, UHRF1, UNG, USP1, WDR76

Column: media-2.xlsx-Tile_probes_S4-Tile; media-2.xlsx-Tile_probes_S4-Left_common_priming_region
Caption: the 50 nmole oPools format or individually as single probes ordered as DNA oligos (**Supplementary table S1**)
Genes (6): ARL5B, EIF2S2, GHITM, MARVELD1, NEFH, SCAF8
